Paper: PMC8261504 (part 19 of 183)
Source: Rummagene, which extracts columns of genes from supplementary tables. Genes are given as human symbols even where the study used another organism, and not in the table's order.

Column: ADVS-8-2101458-s013.xlsx-S_Table_8_3_GSE21032-Unnamed_31
Caption: Supporting Table 8.3  Click here for additional data file
Genes (2281): A2M, AADAC, AANAT, AASS, ABCA1, ABCA12, ABCB1, ABCC4, ABCG1, ABRACL, ACAD8, ACCSL, ACKR1, ACKR3, ACLY, ACOT12, ACOT4, ACOT9, ACOX1, ACOX2, ACOXL, ACP5, ACSL1, ACSL3, ACTB, ACTG2, ACTL6A, ACTR1A, ACTR2, ACVR2A, ACY1, ADAM28, ADAMDEC1, ADAMTS4, ADARB1, ADCY1, ADCY4, ADCYAP1, ADGRB3, ADGRG6, ADGRL3, ADH4, ADM, ADM5, ADORA1, ADORA2A, ADORA2B, ADORA3, ADRA1A, ADRA1B, ADRA2A, ADRB1, AFF3, AFP, AGFG1, AGMAT, AGPAT4, AGRN, AGT, AGTR1, AHCY, AHCYL2, AHNAK, AHR, AIM2, AIMP1, AK2, AK4, AK5, AKAP12, AKAP5, AKR1B1, AKT1, AKT2, AKT3, ALAS1, ALAS2, ALCAM, ALDH3A1, ALDH3A2, ALDH3B1, ALDH4A1, ALDH7A1, ALDOC, ALG9, ALKBH3, ALOX5AP, ANG, ANGPT1, ANKEF1, ANKH, ANKRD1, ANLN, ANP32E, ANPEP, ANXA10, ANXA13, ANXA3, AOC3, AP1M1, AP2B1, AP2M1, AP3B1, AP3D1, AP5M1, APC, APH1B, APLNR, APLP2, APOA4, APOA5, APOE, ARAP3, ARC, ARF5, ARFGEF2, ARHGAP26, ARHGAP45, ARHGAP6, ARHGDIG, ARHGEF10, ARHGEF18, ARHGEF26, ARID4B, ARL1, ARL6IP5, ARPC1B, ARPC3, ARPC5L, ARRB1, ARRB2, ARTN, ARX, ASB17, ASB3, ASB6, ASF1B, ASMT, ASNS, ASNSD1, ATAD1, ATF1, ATF3, ATF4, ATF5, ATF7IP2, ATL3, ATM, ATP10A, ATP2B3, ATP5F1C, ATP5F1D, ATP5F1E, ATP5MF, ATP5MJ, ATP6AP2, ATP6V0A2, ATP6V0B, ATP6V0D1, ATP6V1G1, ATP8A1, ATR, ATRX, ATXN2, ATXN7L1, AURKA, AURKB, AVP, AXIN2, B2M, B3GALT4, B3GAT2, B3GNT7, B4GALNT1, BACC1, BACH1, BAIAP2, BARD1, BAX, BBC3, BBS2, BCAS3, BCAT1, BCL11A, BCL2, BCL2L1, BCL2L12, BDKRB2, BEST2, BEX1, BGN, BHLHE40, BID, BIRC3, BIRC5, BLNK, BMI1, BMP2, BMP2K, BMP4, BMP5, BMP7, BMP8A, BMPR1A, BNIP3, BNIP3L, BOP1, BPIFB1, BRAF, BRCA1, BRD4, BRD9, BRF1, BRIP1, BRS3, BSG, BST1, BST2, BTAF1, BTG1, BTG2, BTRC, BUB1, BUB3, BUD23, C11orf24, C11orf68, C1QB, C1QL1, C1QTNF3, C4A, C4BPA, C4orf36, C5orf22, C7, C8orf82, C9, CA12, CA3, CA9, CABLES1, CACNA1E, CACNB2, CACNB3, CADM1, CADM2, CALM2, CALM3, CALML4, CALU, CAMK2A, CAMK2N2, CAMP, CASD1, CASP1, CASP10, CASP4, CASP6, CBFA2T2, CBL, CBX4, CBX5, CBY1, CCDC34, CCDC81, CCDC91, CCL11, CCL17, CCL2, CCL4, CCL8, CCNA1, CCNB1, CCNC, CCND1, CCND3, CCNE1, CCNE2, CCNF, CCNG1, CCNG2, CCNH, CCNI, CCNL1, CCR1, CCR4, CCR7, CCSER2, CCT4, CD14, CD151, CD160, CD163, CD180, CD1A, CD1C, CD2, CD24, CD244, CD247, CD274, CD2AP, CD302, CD36, CD3D, CD3E, CD3G, CD40, CD44, CD47, CD48, CD55, CD59, CD63, CD68, CD79A, CD8A, CD8B, CD99, CDC20, CDC25A, CDC25B, CDC27, CDC42, CDC42BPA, CDC42EP4, CDC6, CDCA5, CDCA7, CDCA8, CDH1, CDK1, CDK14, CDK17, CDK2, CDK5RAP2, CDKN2A, CDKN2C, CDKN3, CDO1, CDON, CDYL, CEMIP, CENPA, CENPC, CENPF, CENPK, CENPN, CEP15, CEP164, CEP170, CEP350, CEP55, CERS4, CES2, CETN2, CFAP410, CFAP68, CFB, CFD, CFH, CFL1, CGREF1, CHAC1, CHCHD3, CHCHD4, CHD9, CHEK1, CHIC2, CHMP4A, CHP2, CHPT1, CHRDL1, CHRM1, CHRM5, CHRNA1, CHRNA4, CHRND, CHRNG, CHST1, CHST15, CHUK, CIITA, CIRBP, CIRSR, CISD2, CITED1, CITED2, CKAP2, CKAP4, CKM, CKS2, CLDN10, CLDN4, CLDN5, CLDN7, CLEC10A, CLEC14A, CLEC16A, CLEC4A, CLEC4M, CLGN, CLIC1, CLINT1, CLIP3, CLK1, CLK2, CLN8, CLSPN, CMC4, CMTR2, CNMD, CNOT2, CNR1, CNR2, COBLL1, COL10A1, COL12A1, COL14A1, COL1A1, COL1A2, COL3A1, COL4A1, COL4A2, COL5A1, COL6A1, COL8A1, COL9A1, COL9A3, COLGALT1, COPA, COX10, COX5B, COX7B, COXFA4L3, CPD, CPE, CRAT, CRB3, CRCP, CREB1, CREBZF, CREM, CRIP1, CRISPLD2, CRKL, CRLF1, CRYAB, CRYL1, CRYZL1, CSDE1, CSF1, CSF2RA, CSF3R, CSNK1A1, CSNK2A1, CSRP3, CST3, CSTF2, CTBP1, CTDP1, CTH, CTHRC1, CTIF, CTNNA1, CTNNB1, CTNND1, CTSA, CTSC, CTSD, CTSE, CTSF, CTSK, CTSS, CX3CL1, CXADR, CXCL1, CXCL12, CXCL13, CXCL2, CXCL6, CXCL8, CXCR2, CXCR4, CXCR5, CXXC5, CYB5A, CYB5R3, CYBB, CYC1, CYFIP2, CYP11B1, CYP19A1, CYP27A1, CYP2C8, CYP2D6, CYP2E1, CYP39A1, CYP3A7, CYP46A1, CYP4A11, CYP4B1, CYP7A1, CYP7B1, CYTH1, DAAM1, DAB2, DAPK1, DAPL1, DARS2, DBI, DBN1, DCAF11, DCBLD2, DCLRE1A, DCN, DCP1A, DCPS, DDIT3, DDR1, DDX10, DDX17, DDX60, DEDD2, DEFB1, DEFB116, DEFB125, DEFB127, DENND11, DERL1, DET1, DGAT1, DGCR2, DGKE, DHFR, DHRS12, DHX15, DHX9, DIAPH1, DIAPH3, DISC1, DISP1, DKK3, DLC1, DLG2, DLL3, DLX2, DLX4, DMPK, DMRT2, DNAJA4, DNAJC1, DNAJC12, DNAJC3, DNAJC6, DNM1, DNMT1, DNTT, DOCK1, DOCK11, DOCK2, DOLPP1, DPEP2, DPM1, DPPA2, DPYSL2, DRAP1, DRC3, DRD5, DSC2, DSG2, DTL, DTX2, DTYMK, DUOX2, DUSP1, DUSP3, DUSP4, DUSP5, DUSP6, DUSP8, DUT, DVL2, DYNC1I2, DYNLRB2, DYNLT1, DYRK2, E2F1, E2F2, E2F3, EAF2, EBI3, EBNA1BP2, ECE2, ECHDC1, ECM1, ECT2, EDEM1, EDN2, EDNRB, EEF1G, EEIG2, EFCAB12, EFNA2, EFNB3, EGFR, EGLN3, EGR1, EIF1AD, EIF1AX, EIF2B1, EIF2S1, EIF3C, EIF3K, EIF4A2, EIF4G3, ELANE, ELAVL1, ELAVL4, ELF5, ELK1, ELL2, ELOVL5, ELOVL7, EMC3, EMP1, EMX2, ENC1, ENG, ENO1, ENO2, ENPP5, ENPP7, EPCAM, EPHA2, EPOR, EPS15, EPS8, ERAP1, ERBB2, ERCC2, ERCC6, ERG28, ERO1A, ERP27, ERRFI1, ERVMER34-1, ESD, ESM1, ESR1, ESRRG, ESYT1, ETHE1, ETS1, ETS2, ETV5, EXD2, EXO1, EXOC4, EXOSC5, EXOSC7, EXOSC9, EXPH5, EYA2, EZH2, EZR, F12, F2R, F2RL1, F3, F8, FAAH, FABP1, FABP5, FADD, FAM20B, FAM241A, FAM53B, FANCD2, FAS, FAU, FBXO11, FBXO32, FBXO33, FCER2, FCGR3A, FDPS, FDX1, FEM1B, FEM1C, FERMT2, FGB, FGF1, FGF2, FGFR1, FGFR2, FGFR4, FHL1, FIGN, FKBP1B, FKBP3, FLNA, FLNB, FLOT1, FLRT1, FMO4, FMO5, FMOD, FN1, FNDC3B, FNTA, FOS, FOSL1, FOXC1, FOXD1, FOXI1, FOXL1, FOXM1, FOXN1, FRMD6, FRS2, FSCN1, FSHB, FTH1, FUOM, FURIN, FUT7, FYN, FZD2, FZD6, FZD8, FZR1, G0S2, G6PC1, G6PD, GAB2, GABARAPL1, GABRR1, GAD2, GADD45A, GADD45B, GADD45G, GALNT18, GALNT2, GAPDH, GAPDHS, GAPVD1, GAS6, GATA4, GATA5, GATA6, GCDH, GCH1, GCNT2, GDAP2, GDF5, GEM, GEMIN2, GFPT2, GFRA1, GGH, GHR, GIT1, GJA1, GJB1, GJC2, GJD4, GK3, GLCCI1, GLIPR1, GLO1, GLOD4, GLOD5, GLP1R, GLRA1, GLRX, GLT8D1, GLUL, GML, GMNN, GMPPB, GNA12, GNA14, GNAI2, GNAS, GNB1, GNG10, GNG11, GNG12, GNG13, GNG2, GNG3, GNGT1, GNGT2, GNPAT, GNPTG, GNS, GOLGA4, GOLGA8A, GPALPP1, GPAT4, GPC2, GPI, GPNMB, GPR171, GPR65, GPRASP1, GPX2, GPX3, GPX4, GRAMD1C, GRB2, GRB7, GREB1, GRIP2, GRK2, GRN, GSDMB, GSDMD, GSPT2, GSR, GSS, GSTP1, GTF2E1, GTF2F1, GTPBP2, GTPBP4, GUCD1, GUCY1A1, GUCY1B1, GUCY2F, GUK1, GUSB, GXYLT1, GYG2, GZMB, GZMH, GZMK, H1-2, H1-4, H2AC14, H2AC16, H2AC17, H2AC18, H2AC4, H2AC7, H2AC8, H2AX, H3-3A, H3C14, H4C11, HAAO, HABP4, HACD1, HADH, HADHA, HADHB, HAL, HBA1, HBEGF, HCK, HCLS1, HDAC1, HDAC2, HDAC5, HDGF, HDHD5, HEATR3, HEATR6, HERC6, HES1, HES6, HEXA, HEXB, HEXIM1, HEY1, HGF, HGS, HIBADH, HIF1A, HINT1, HIP1, HIP1R, HIPK2, HIVEP2, HK1, HK3, HLA-A, HLA-B, HLA-DPA1, HLA-DQA1, HLA-DQB1, HLA-DRB1, HLA-E, HLTF, HMGA1, HMGB1, HMGB2, HMGCR, HMGCS1, HMMR, HMOX1, HMOX2, HNF1B, HNF4G, HNRNPA0, HNRNPA1, HNRNPA2B1, HNRNPDL, HNRNPUL1, HORMAD1, HOXA4, HOXA9, HOXB8, HP, HPCAL1, HPGD, HRAS, HRG, HSP90B1, HSPA14, HSPA1B, HSPA2, HSPA4L, HSPA8, HSPB1, HSPB2, HSPBP1, HSPH1, HTR1B, HTR6, HTRA1, IAPP, IARS1, ICA1, ICAM1, ID2, IDE, IDH3A, IDH3B, IDI1, IDS, IER2, IFI6, IFIT1, IFIT5, IFITM1, IFITM3, IFNA14, IFNA2, IFNA21, IFNA4, IFNA6, IFNA7, IFNG, IFT20, IGF1R, IGF2BP2, IGFBP3, IGFBP4, IGFBP5, IKBKB, IKZF2, IL12A, IL12B, IL13RA2, IL18, IL18RAP, IL1A, IL1B, IL1R1, IL23A, IL24, IL2RB, IL3, IL33R, IL3RA, IL4, IL6, IL6R, IL6ST, IL7R, IL9, ILF3, IMPA1, INCENP, ING3, INHBA, INPP1, INPP4B, INPP5J, INPPL1, INS, INSR, INSRR, INTS7, IPO5, IPO7, IPPK, IQGAP1, IRAK2, IRF4, IRS1, IRS2, IRX4, ISG15, ISG20L2, ITGA2B, ITGA3, ITGA5, ITGA6, ITGAL, ITGAV, ITGAX, ITGB1, ITGB5, ITGB7, ITGB8, ITK, ITM2A, ITPKB, ITPR3, ITSN1, IZUMO4, JAK1, JAK2, JAK3, JCHAIN, JKAMP, JUN, JUNB, JUND, JUP, KANK1, KANSL1, KANSL1L, KARS1, KAT2B, KAT5, KAT6B, KAT8, KCNB1, KCND2, KCNG2, KCNG4, KCNH1, KCNJ12, KCNQ1, KCTD15, KDELR3, KDM5A, KDM5D, KHDRBS3, KIF11, KIF15, KIF18B, KIF1C, KIF20A, KIF20B, KIF22, KIF23, KIF2A, KIF3B, KIF4A, KIF5C, KIR3DL3, KIT, KITLG, KLF10, KLF2, KLF6, KLF9, KLHDC3, KLK6, KLK7, KLRD1, KLRK1, KMT5B, KNL1, KPNA4, KPNA6, KPNB1, KRAS, KRT1, KRT13, KRT18, KRT3, KRT32, KRT34, KRT37, KRT78, KRT8, KRT81, L1CAM, LAMA1, LAMA3, LAMA4, LAMB4, LAMP3, LAPTM4B, LAPTM5, LASP1, LAT, LAT2, LBH, LBP, LBR, LCAT, LCK, LDAF1, LDHAL6B, LDHB, LDHD, LDLR, LGALS3BP, LGMN, LIG3, LIMCH1, LIMK2, LMNA, LMNB1, LMO1, LMO2, LMO7, LOXL3, LPAR4, LPAR6, LPCAT1, LPGAT1, LPIN1, LRP1, LRP10, LSM10, LSM3, LSP1, LTA, LTB, LTBP1, LTBP2, LTBP4, LUZP4, LY6E, LY6G6C, LYL1, MACF1, MAD2L1, MAEA, MAF, MAFF, MAGEA11, MAGEA6, MAGED1, MAML1, MAML2, MAN2A1, MAN2B1, MANF, MAOA, MAP2K1, MAP2K2, MAP2K3, MAP2K4, MAP2K6, MAP2K7, MAP3K1, MAP3K13, MAP3K5, MAP3K7, MAP4K1, MAP4K2, MAP4K4, MAP7, MAPK1, MAPK10, MAPK11, MAPK12, MAPK13, MAPK14, MAPK3, MAPK8, MAPKAPK2, MARCKS, MARK4, MAST2, MAT2A, MATN2, MAVS, MAX, MAZ, MBD2, MBD3, MBOAT1, MBP, MBTD1, MCCC1, MCL1, MCM4, MCM5, MCM6, MCM7, MCM8, MDFI, MDGA1, MDH1, MDH2, MDM2, ME3, MED21, MED28, MED30, MED31, MED8, MEF2A, MEF2C, MELK, MEOX1, MERTK, MET, METAP1, METTL16, MFN1, MGAT2, MGAT3, MGST3, MICAL2, MIS18A, MIS18BP1, MKI67, MKLN1, MKNK1, MKNK2, MLLT6, MLPH, MLST8, MME, MMP1, MMP13, MMP15, MMP2, MMP3, MMP9, MN1, MNAT1, MOAP1, MOB1A, MOCOS, MON2, MORF4L1, MORF4L2, MPHOSPH6, MPHOSPH9, MPP1, MPPED2, MPZL2, MR1, MRFAP1L1, MRI1, MROH1, MRPL23, MRPL43, MRPS18C, MRPS2, MRPS6, MS4A1, MSH2, MSH4, MSH6, MSMO1, MSN, MSRA, MST1, MT-ATP6, MT-CO1, MT-CO2, MT-ND2, MT1F, MT1X, MT2A, MTAP, MTERF2, MTHFD2, MTRES1, MTTP, MUC1, MUC13, MUS81, MVD, MXD1, MXD4, MYB, MYBL2, MYC, MYCL, MYH10, MYH7, MYH9, MYL12A, MYL2, MYLK3, MYO7A, N4BP2, NAA38, NAP1L1, NASP, NBN, NCAM1, NCAM2, NCBP2, NCF2, NCF4, NCK1, NCK2, NCOA1, NCOA4, NCOR1, NDC1, NDST1, NDST3, NDUFA13, NDUFS6, NEB, NEBL, NECTIN1, NECTIN2, NEDD4, NEDD9, NEFH, NEFL, NELFB, NEU1, NFAT5, NFKB1, NFKB2, NFKBIA, NFKBIB, NGEF, NGF, NHP2, NKX2-2, NKX2-4, NLRX1, NME1, NME1-NME2, NME4, NMI, NMS, NMT2, NNT, NOL7, NOLC1, NOP56, NOS3, NOTCH1, NOTCH2, NOVA1, NPAS2, NPL, NPR3, NQO1, NR0B2, NR1D1, NR1H3, NR2C1, NR2F2, NR2F6, NR3C1, NR4A1, NR4A2, NRAS, NRF1, NRIP2, NSMF, NSUN2, NT5C1A, NTAN1, NTRK1, NTS, NTSR1, NUDT7, NUP155, NUP210, NUP35, NUP37, NUP43, NUP54, NUP85, NUP93, NUS1, NYX, OARD1, OAS2, OAT, OAZ1, OAZ3, ODC1, OGN, OLFML2B, OMD, ONECUT1, OR10A7, OR1G1, OR2L3, OR5T1, ORC3, ORC5, OSTF1, OTUD4, OTULINL, OXNAD1, P2RX1, P2RX7, P4HA2, PAAF1, PABPC1, PABPC4, PAFAH1B3, PAFAH2, PAIP1, PAK3, PALB2, PALMD, PANK3, PAPLN, PAPPA, PAPSS2, PAQR4, PARD3, PARP1, PARP2, PATL1, PATZ1, PAX7, PBX1, PCBD1, PCBP3, PCDH8, PCDHAC2, PCK1, PCLO, PCNA, PCP2, PCSK9, PCYT1A, PCYT2, PDCD2, PDCD4, PDCD5, PDCL3, PDE10A, PDE1B, PDE4B, PDE4D, PDE9A, PDGFC, PDGFRA, PDGFRB, PDHA1, PDIA2, PDK2, PDLIM2, PDPK1, PDZD11, PDZD8, PEBP1, PECAM1, PEDS1, PEDS1-UBE2V1, PELI1, PEMT, PENK, PEPD, PER1, PEX6, PF4, PFDN5, PFKFB2, PFKFB3, PFKL, PFKP, PGBD5, PGK1, PGR, PHB1, PHF3, PHGDH, PHLDA2, PHLPP1, PHTF2, PIAS2, PICALM, PICK1, PIERCE1, PIGA, PIGM, PIGS, PIK3CA, PIK3CB, PIK3CG, PIK3IP1, PIK3R1, PIK3R2, PIM2, PIP4P2, PIP5K1B, PIR, PITX1, PITX2, PKM, PKP1, PLA2G2D, PLA2G2F, PLA2G4A, PLA2G6, PLAC8, PLAU, PLAUR, PLCB1, PLCB2, PLCB3, PLCE1, PLD2, PLD3, PLEKHG2, PLK2, PLK4, PLOD2, PLP2, PLPP1, PLPP3, PLSCR4, PLTP, PLXNB2, PM20D2, PMM1, PMP22, PMVK, PNLIP, PNP, PNPLA3, PODXL, POFUT1, POLD1, POLD2, POLE, POLR1C, POLR2A, POLR2B, POLR2C, POLR2F, POLR2G, POLR2H, POLR2I, POLR2J, POLR2K, POLR3E, POLR3G, POLRMT, PON2, POPDC3, POR, POSTN, POU6F1, PPAN, PPARG, PPAT, PPFIBP1, PPIC, PPIL4, PPM1B, PPM1H, PPM1M, PPP1R12A, PPP1R15A, PPP1R15B, PPP1R1A, PPP1R3E, PPP2CB, PPP2R1A, PPP2R1B, PPP2R2A, PPP2R2B, PPP2R3A, PPP3CA, PPP3CB, PPP4R1, PPP6C, PPP6R1, PPRC1, PRAME, PRC1, PRCC, PRDX2, PRDX5, PREP, PRG2, PRKACA, PRKAG3, PRKAR1B, PRKAR2B, PRKCD, PRKCE, PRKCG, PRKCI, PRKCQ, PRKCSH, PRKDC, PRKG1, PRKX, PRLR, PROCR, PRP4K, PRPF38B, PRPF6, PRR11, PRRC1, PRRX2, PRSS12, PRSS23, PRSS3, PRXL2A, PSAT1, PSD3, PSG9, PSMA4, PSMA5, PSMA6, PSMB1, PSMB10, PSMB2, PSMB3, PSMB4, PSMB5, PSMB6, PSMB7, PSMB8, PSMB9, PSMC1, PSMC2, PSMC3, PSMD14, PSME2, PSME4, PSPH, PTCH1, PTGER2, PTGER3, PTGR1, PTGS2, PTK2, PTMS, PTOV1, PTP4A1, PTP4A2, PTPN12, PTPN14, PTPN2, PTPN6, PTPRJ, PTPRK, PTPRZ1, PTRH2, PTTG1, PVR, PWP1, PXN, PYCR1, PYGB, PYGM, QPRT, QRICH1, QTGAL, RAB24, RAB27A, RAB38, RAB7A, RAC1, RAC2, RAC3, RAD17, RAD23B, RAD50, RAD51AP1, RAD54B, RAF1, RAG1, RAI14, RALA, RALB, RAMP3, RANBP1, RANBP2, RAPGEF1, RAPGEF4, RARA, RARRES1, RASA3, RASGRF2, RASGRP1, RASSF4, RAVER2, RB1, RBBP4, RBFOX1, RBKS, RBL1, RBL2, RBM5, RBM8A, RBPJ, RBPMS, RCAN1, RCHY1, RCOR1, RCOR3, RDH10, RDH11, RDH13, RDM1, RDX, RECQL, REEP1, REEP5, REG3A, RELA, RESF1, RET, RFC2, RFC3, RFC5, RGS1, RGS10, RGS17, RGS2, RGS4, RGS6, RGS9, RHOB, RHOJ, RHPN2, RIIAD1, RIMOC1, RIN3, RIPK1, RIPK2, RITA1, RMC1, RMDN2, RNF123, RNF125, RNF145, RNF2, ROM1, RPA1, RPA2, RPA4, RPL12, RPL13A, RPL15, RPL18A, RPL23A, RPL26L1, RPL27, RPL27A, RPL28, RPL29, RPL34, RPL35A, RPL36A, RPP14, RPS11, RPS13, RPS18, RPS25, RPS27A, RPS27L, RPS3, RPS6, RPS6KA5, RPS8, RPSA, RRAD, RRAGD, RRAS, RRBP1, RRM1, RRM2, RRP12, RRS1, RTP4, RUVBL2, RXRA, RXRB, S100A13, S100A2, S100A3, S100A4, S100A6, S100A7, S100A8, S1PR1, SAFB, SALL2, SAMD4B, SAMD9L, SAMSN1, SAP30, SASH1, SAT1, SATB1, SC5D, SCARB1, SCARB2, SCD, SCG2, SCGB1A1, SCGB2A2, SCGN, SCHIP1, SCIN, SCN8A, SCNN1A, SCT, SDC1, SDC4, SDCBP, SDCBP2, SEC23A, SEC24D, SEH1L, SEL1L3, SELENBP1, SELPLG, SEMA4D, SEPHS2, SERPINA5, SERPINB2, SERPINB5, SERPINB8, SERPINC1, SERPINE1, SERTAD4, SET, SETD1B, SFXN2, SGCE, SGK1, SGK3, SH2B1, SH3BGR, SH3BGRL2, SH3BP2, SHC1, SHCBP1, SHMT2, SIAH2, SIDT1, SIDT2, SIGLEC12, SIGMAR1, SIK1, SIM2, SIRAL2, SIRPA, SIRT6, SIX1, SKA3, SKIC8, SKP1, SLC11A1, SLC12A7, SLC15A4, SLC16A1, SLC16A10, SLC16A2, SLC16A3, SLC18A2, SLC18A3, SLC1A1, SLC1A4, SLC20A1, SLC22A7, SLC25A10, SLC25A12, SLC25A13, SLC25A32, SLC25A6, SLC26A9, SLC28A3, SLC29A2, SLC2A1, SLC2A2, SLC2A3, SLC30A7, SLC31A1, SLC35B1, SLC35F4, SLC35F5, SLC39A3, SLC39A6, SLC4A2, SLC4A7, SLC61A1, SLC6A15, SLC6A6, SLC7A1, SLC7A10, SLC7A5, SLC7A8, SLC8A3, SLC9A3, SLCO3A1, SLITRK6, SMAD2, SMAD4, SMARCA2, SMARCA5, SMARCC1, SMARCD3, SMC2, SMC4, SMIM14, SMTN, SMURF2, SNAP23, SNAPC2, SNN, SNRPA1, SNRPB, SNX1, SNX5, SOCS1, SOCS2, SOD2, SOD3, SORD, SOS1, SOX13, SOX30, SOX5, SP110, SP3, SPAG4, SPANXN4, SPARCL1, SPATA6, SPDEF, SPIDR, SPIN1, SPINK1, SPP1, SPRR1A, SPRY1, SPTAN1, SQLE, SRC, SRCAP, SREBF1, SRP72, SRP9, SRPK2, SRRT, SRSF2, SRSF4, SRSF6, SRSF7, SS18, SSBP1, SSH1, SSR2, SSX2IP, SSX5, ST3GAL3, ST6GAL1, ST6GALNAC2, ST6GALNAC5, ST8SIA1, STARD5, STAT1, STAT4, STAT5A, STAT5B, STC1, STEEP1, STIP1, STK11, STMN1, STT3B, STX4, STYK1, SULF1, SULT1A4, SULT1C2, SUMF1, SUOX, SURF2, SUV39H1, SUZ12, SYBU, SYF2, SYK, SYNE3, SYNGR2, SYNJ1, SYNRG, SYTL1, TAB2, TAC1, TACC2, TAF11, TAF1A, TAF1C, TAF7, TAF7L, TAP1, TARBP2, TARDBP, TARS3, TBC1D13, TBC1D2B, TBC1D8, TBC1D9, TBL3, TBP, TBX18, TCEA1, TCEA2, TCF4, TCF7, TCN1, TCN2, TCP1, TCP11, TCTN2, TDO2, TDP1, TDRD1, TEAD2, TEK, TENM1, TENT5C, TERF1, TEX26, TFAP2A, TFAP2C, TFDP1, TFF2, TFPI2, TFRC, TGFB3, TGFBR1, TGFBR2, TGIF1, THBD, THBS1, THBS2, THOC1, THRB, THRSP, THUMPD3, TIAM1, TIFA, TIGAR, TIMCC, TIMM23, TIMM9, TIMP2, TIMP4, TINF2, TK1, TKTL1, TLR1, TLR8, TM6SF1, TMC4, TMCC3, TMEM107, TMEM131, TMEM38B, TMEM43, TMEM47, TMEM63A, TMOD3, TMSB10, TMX1, TMX4, TNC, TNFAIP3, TNFAIP6, TNFRSF10C, TNFRSF10D, TNFRSF11B, TNFRSF14, TNFRSF17, TNFRSF1A, TNFRSF1B, TNFRSF25, TNFSF10, TNIP1, TNIP2, TNIP3, TNNI2, TNRC6C, TNS3, TOB1, TOLLIP, TOMM22, TOP2A, TOR3A, TOX, TP53, TP53I3, TP53INP1, TP53INP2, TPD52, TPI1, TPK1, TPM1, TPM3, TPM4, TPO, TPPP3, TRA2B, TRAF2, TRAF6, TRAIP, TRAT1, TRIB2, TRIM2, TRIM25, TRIM26, TRIM28, TRIM34, TRIM38, TRIM45, TRIM7, TRIO, TRMT61A, TRNT1, TRPC6, TSC2, TSC22D1, TSHZ2, TSKU, TSPAN1, TSPAN2, TTC3, TUBA1A, TUBB, TUBB2B, TUFT1, TUT1, TXK, TXNRD1, TYMS, UAP1, UBE2C, UBE2D3, UBE2E1, UBE2M, UBE2N, UBE2T, UBE4B, UBLCP1, UBOX5, UEVLD, UFM1, UGCG, UGT1A1, UGT2A3, UGT2B17, UHMK1, UHRF1, UMPS, UNC5A, UNC5B, UNC93B1, UNCX, UPP1, UQCC6, UQCRB, UQCRC1, UROC1, USP14, USP16, USP25, USP3, USP9X, UTRN, VAMP2, VASP, VAV1, VAV2, VBP1, VCAM1, VCAN, VDAC3, VDR, VEGFA, VGF, VILL, VIPR1, VLDLR, VNN1, VNN2, VPS11, VPS25, VPS26B, VPS37A, VPS37C, VPS52, VPS72, VTCN1, VTN, VWA5A, WDHD1, WDR11, WDR33, WDR5, WDR6, WDR77, WEE1, WFDC2, WIPF2, WNK3, WNT11, WNT4, WNT9A, WSCD2, WWP1, XAB2, XCL1, XPO1, XRCC2, XRCC4, YBX1, YEATS4, YES1, YPEL5, YWHAB, YWHAE, YWHAH, YWHAQ, YWHAZ, YY1, ZBTB1, ZBTB17, ZBTB21, ZBTB35, ZBTB4, ZC2HC1C, ZC3H15, ZC3H7A, ZC3HAV1, ZCCHC14, ZFAND5, ZFP36, ZFP36L2, ZFPM1, ZFYVE16, ZFYVE9, ZMAT3, ZNF106, ZNF148, ZNF211, ZNF22, ZNF23, ZNF277, ZNF322, ZNF367, ZNF385B, ZNF396, ZNF461, ZNF467, ZNF593, ZNF599, ZNF700, ZNF777, ZNF91, ZNRD2, ZSCAN26, ZWINT
